Gene lists read by software from the paper's tables and supplementary files (Rummagene). Names were converted to human gene symbols, whatever the organism studied; row order is not kept.

Genes (256): A2ML1, AADAT, ABI3BP, ACAA1, ACADVL, ACOT7, ACP1, ACP3, AGA, AGTR1, AHNAK2, AKR1B10, AKR1C2, ALAD, ALB, ALDH1A3, ALDH3A1, ALDH4A1, ALDH7A1, ALOX12B, ANKRD22, ANXA1, ANXA11, ANXA6, ANXA8, APOA1, ARF5, ARHGAP1, ARHGAP24, ATL3, BAP1, BCL6, BLVRA, BLVRB, C3, C4A, CALML3, CALML5, CAPG, CAPNS2, CASP14, CAST, CBR1, CCR2, CCS, CD44, CD9, CDH1, CDSN, CFH, CHCHD4, CHRAC1, CLIC3, CLIP1, CMPK1, CPA4, CRABP2, CRIP1, CTSV, CUL4A, CYB5R3, DBNL, DCXR, DDAH2, DMKN, DSC2, DSG1, DSG3, DSP, DUSP14, ECHS1, EGFR, ELOVL4, EML2, ENDOU, ENO2, EPPK1, EPS8L2, ESR2, EVPL, EZR, F2, FAHD1, FCHSD1, FGA, FGB, FGG, FH, FLG, GAA, GAN, GDA, GFUS, GLOD4, GOT1L1, GPT2, GRB2, GSDMA, GSN, GSR, H1-5, H2AC11, H3-7, HAL, HMGCS1, HMOX1, HPRT1, HSPE1, HTRA2, ICAM1, IDH1, IGLL5, IL1RN, IL36A, IL36G, IL36RN, IQGAP1, ITPR3, IVL, JMJD7-PLA2G4B, JUP, KIF13B, KIF2C, KLK10, KYAT3, LAD1, LCP1, LGALS3, LGALS7B, LMNA, LTF, MACF1, MACROH2A1, MAPRE2, MCFD2, MDH1, MOV10, MTAP, MVP, NAGK, NANS, NARS1, NCCRP1, NDRG1, NECAP2, NEFH, NIBAN2, NME1, NME1-NME2, NME2, NQO1, NT5C3A, NUP35, NXF1, OAT, OSTF1, OXCT1, PC, PDCD6IP, PEDS1-UBE2V1, PEPD, PGD, PGM2, PHGDH, PIP4K2C, PIR, PITPNA, PITPNB, PKM, PKP1, PKP3, PLA2G4D, PLBD1, PLEC, PLG, PLIN3, PMVK, POF1B, PPIL3, PPL, PRKN, PSME2, PTGR1, PYCARD, QSOX1, RAB14, RAB25, RAB5A, RAB5B, RAE1, RBBP9, RBM39, RFK, RIGI, RPL6, S100A14, S100A7, S100A7A, S100A8, S100A9, S100P, SACK1H, SBDS, SBSN, SDR16C5, SDR9C7, SERPINA3, SERPINB1, SERPINB2, SERPINB3, SERPINB4, SERPINB5, SERPINB7, SERPINB8, SFN, SHANK3, SHMT2, SNX3, SOD1, SQOR, SRXN1, STARD10, STEAP4, SULT2B1, SYNGR2, TALDO1, TAP1, TF, TGM1, TGM3, TGM5, TJP2, TMEM40, TNFAIP2, TPI1, TPPP3, TRAP1, TREX2, TRIM29, TRIM67, TTC39B, TXNL1, TXNRD2, TYK2, TYMP, TYMS, UBE2H, UBQLN1, UFM1, VPS35, WDR1, WDR82, XDH, YKT6, YOD1, ZNF185
Column: media-1.xlsx-Supplementary_Table_5_GOT1-Interactor

Genes (92): ABAT, ACOT7, ADH5, AGA, AGR2, AIFM1, ALDH4A1, ANXA1, APCS, APOD, BCL6, BIRC3, BRD3, CALR, CCL21, CD274, CDC34, CDK2, CFL1, COPS5, COX17, CTNNBIP1, CTSH, CTSS, CUL7, E2F4, ENO1, EWSR1, FAH, FGD5, FUS, GAPDH, GLRX, GPI, GYG1, HADH, HDAC5, HDAC6, HSPA8, KYAT3, LOXL2, LYPLAL1, MAP2K2, MAP3K7, MB, MDH2, MEPCE, METTL14, MPG, MYC, MYLK, NBR1, NDUFV1, NIT2, NQO1, NTRK1, PARP1, PEBP1, PHOSPHO1, PIN1, PPIB, PRDX5, PREPL, PRKCZ, PRKD2, PRKN, PSMD14, PSMD4, PTGR1, RAB11B, RBM39, RFK, RIPK4, RRM1, SDR9C7, SEC14L2, SERPINA3, SERPINB4, SHOC2, TARDBP, THEM4, THOC7, TKT, TNIP2, TPI1, TRIM67, TXN, TXNDC12, U2AF2, USP53, VCP, ZMYND11
Column: media-1.xlsx-Supplementary_Table_6_GOT2-Showing_1_to_101_of_101_unique_interactors

Genes (10): ATF2, CBX3, CTNNB1, ESR1, ILF3, KRT7, NR3C1, PPARD, RAD21, USF2
Column: NIHPP2024.03.01.582939V1-supplement-1.pdf-14-term

Genes (8): ATF2, CTNNB1, EP300, HCFC1, HIF1A, POLR2A, TARDBP, TRIM28
Column: NIHPP2024.03.01.582939V1-supplement-1.pdf-16-term

Paper: PMC10942358
